Paper: PMC10667699
Gene lists read by software from the paper's tables and supplementary files (Rummagene). Names were converted to human gene symbols, whatever the organism studied; row order is not kept.

Column: DataSheet_1.docx-2-Gene_Name
Caption: tissues and was carried out as previously described by Ijsselsteijn et al. (16) ( **Supplementary Table S1**)  Click here for additional data file
Genes (765): A2M ABCB1 ABCF1 ABL1 ADA ADORA2A AGK AICDA AIRE AKT3 ALAS1 ALCAM AMBP AMMECR1L ANP32B ANXA1 APOE APP ARG1 ARG2 ATF1 ATF2 ATG10 ATG12 ATG16L1 ATG5 ATG7 ATM AXL BAGE BATF BAX BCL10 BCL2 BCL2L1 BCL6 BID BIRC5 BLK BLNK BMI1 BST1 BST2 BTK BTLA C1QA C1QB C1QBP C1R C1S C2 C3 C3AR1 C4B C4BPA C5 C6 C7 C8A C8B C8G C9 CAMP CARD11 CARD9 CASP1 CASP10 CASP3 CASP8 CC2D1B CCL1 CCL11 CCL13 CCL14 CCL15 CCL16 CCL17 CCL18 CCL19 CCL2 CCL20 CCL21 CCL22 CCL23 CCL24 CCL25 CCL26 CCL27 CCL28 CCL3 CCL3L1 CCL4 CCL5 CCL7 CCL8 CCND3 CCR1 CCR2 CCR3 CCR4 CCR5 CCR6 CCR7 CCR9 CCRL2 CD14 CD160 CD163 CD164 CD180 CD19 CD1A CD1B CD1C CD1D CD1E CD2 CD200 CD207 CD209 CD22 CD24 CD244 CD247 CD27 CD274 CD276 CD28 CD33 CD34 CD36 CD37 CD38 CD3D CD3E CD3G CD4 CD40 CD40LG CD44 CD46 CD47 CD48 CD5 CD53 CD55 CD58 CD59 CD6 CD63 CD68 CD7 CD70 CD74 CD79A CD79B CD80 CD81 CD83 CD84 CD86 CD8A CD8B CD9 CD96 CD99 CDH1 CDH5 CDK1 CDKN1A CEACAM1 CEACAM6 CEACAM8 CEBPB CFB CFD CFI CFP CHIT1 CHUK CKLF CLEC4A CLEC4C CLEC5A CLEC6A CLEC7A CLU CMA1 CMKLR1 CNOT10 CNOT4 COG7 COL3A1 COLEC12 CR1 CR2 CREB1 CREB5 CREBBP CRP CSF1 CSF1R CSF2 CSF2RB CSF3 CSF3R CT45A1 CTAG1B CTAGE1 CTCFL CTLA4 CTSG CTSH CTSL CTSS CTSW CX3CL1 CX3CR1 CXCL1 CXCL10 CXCL11 CXCL12 CXCL13 CXCL14 CXCL16 CXCL2 CXCL3 CXCL5 CXCL6 CXCL8 CXCL9 CXCR1 CXCR2 CXCR3 CXCR4 CXCR5 CXCR6 CYBB CYFIP2 CYLD DDX43 DDX50 DEFB1 DHX16 DMBT1 DNAJC14 DOCK9 DPP4 DUSP4 DUSP6 EBI3 ECSIT EDC3 EGR1 EGR2 EIF2B4 ELANE ELK1 ENG ENTPD1 EOMES EP300 EPCAM ERCC3 ETS1 EWSR1 F12 F13A1 F2RL1 FADD FAS FCER1A FCER1G FCER2 FCF1 FCGR1A FCGR2A FCGR2B FCGR3A FEZ1 FLT3 FLT3LG FN1 FOS FOXJ1 FOXP3 FPR2 FUT5 FUT7 FYN G6PD GAGE1 GATA3 GNLY GPATCH3 GPI GTF3C1 GUSB GZMA GZMB GZMH GZMK GZMM HAMP HAVCR2 HCK HDAC3 HLA-A HLA-B HLA-C HLA-DMA HLA-DMB HLA-DOB HLA-DPA1 HLA-DPB1 HLA-DQA1 HLA-DQB1 HLA-DRA HLA-DRB3 HLA-DRB4 HLA-E HLA-G HMGB1 HPRT1 HRAS HSD11B1 ICAM1 ICAM2 ICAM3 ICAM4 ICOS ICOSLG IDO1 IFI16 IFI27 IFI35 IFIH1 IFIT1 IFIT2 IFITM1 IFITM2 IFNA1 IFNA17 IFNA2 IFNA7 IFNA8 IFNAR1 IFNAR2 IFNB1 IFNG IFNGR1 IFNL1 IFNL2 IGF1R IGF2R IGLL1 IKBKB IKBKE IKBKG IL10 IL10RA IL11 IL11RA IL12A IL12B IL12RB1 IL12RB2 IL13 IL13RA1 IL13RA2 IL15 IL15RA IL16 IL17A IL17B IL17F IL17RA IL17RB IL18 IL18R1 IL18RAP IL19 IL1A IL1B IL1R1 IL1R2 IL1RAP IL1RAPL2 IL1RN IL2 IL21 IL21R IL22 IL22RA1 IL22RA2 IL23A IL23R IL24 IL25 IL26 IL27 IL2RA IL2RB IL2RG IL3 IL32 IL33R IL34 IL36R IL3RA IL4 IL4R IL5 IL5RA IL6 IL6R IL6ST IL7 IL7R IL9 ILF3 INPP5D IRAK1 IRAK2 IRAK4 IRF1 IRF2 IRF3 IRF4 IRF5 IRF7 IRF8 IRGM ISG15 ISG20 ITCH ITGA1 ITGA2 ITGA2B ITGA4 ITGA5 ITGA6 ITGAE ITGAL ITGAM ITGAX ITGB1 ITGB2 ITGB3 ITGB4 ITK JAK1 JAK2 JAK3 JAM3 JAML KIR3DL1 KIR3DL2 KIR3DL3 KIT KLRB1 KLRC1 KLRC2 KLRD1 KLRF1 KLRG1 KLRK1 LAG3 LAIR2 LAMP1 LAMP2 LAMP3 LBP LCK LCN2 LCP1 LGALS3 LIF LILRA1 LILRA4 LILRA5 LILRB1 LILRB2 LILRB3 LRP1 LRRN3 LTA LTB LTBR LTF LTK LY86 LY9 LY96 LYN MAF MAGEA1 MAGEA12 MAGEA3 MAGEA4 MAGEB2 MAGEC1 MAGEC2 MAP2K1 MAP2K2 MAP2K4 MAP3K1 MAP3K5 MAP3K7 MAP4K2 MAPK1 MAPK11 MAPK14 MAPK3 MAPK8 MAPKAPK2 MARCO MASP1 MASP2 MAVS MBL2 MCAM MEF2C MEFV MERTK MFGE8 MICA MICB MIF MME MNX1 MPPED1 MR1 MRC1 MRPS5 MS4A1 MS4A2 MSR1 MST1R MTMR14 MUC1 MX1 MYD88 NCAM1 NCF4 NCR1 NEFL NFATC1 NFATC2 NFATC3 NFATC4 NFKB1 NFKB2 NFKBIA NLRC5 NLRP3 NOD1 NOD2 NOL7 NOS2 NOTCH1 NRP1 NT5E NUBP1 NUP107 OAS3 OSM PASD1 PAX5 PBK PDCD1 PDCD1LG2 PDGFC PDGFRB PECAM1 PIK3CD PIK3CG PIN1 PLA2G1B PLA2G6 PLAU PLAUR PMCH PNMA1 POLR1G POLR2A POU2AF1 POU2F2 PPARG PPBP PPIA PRAME PRF1 PRG2 PRKCD PRKCE PRM1 PRPF38A PSEN1 PSEN2 PSMB10 PSMB7 PSMB8 PSMB9 PSMD7 PTGDR2 PTGS2 PTPRC PVR PYCARD RAG1 REL RELA RELB REPS1 RIGI RIPK2 ROPN1 RORA RORC RPS6 RRAD RUNX1 RUNX3 S100A12 S100A7 S100A8 S100B SAA1 SAP130 SBNO2 SDHA SELE SELL SELPLG SEMG1 SERPINB2 SERPING1 SF3A3 SH2B2 SH2D1A SH2D1B SIGIRR SIGLEC1 SLAMF1 SLAMF6 SLAMF7 SLC11A1 SMAD2 SMAD3 SMPD3 SOCS1 SPA17 SPACA3 SPANXB1 SPINK5 SPN SPO11 SPP1 SSX1 SSX4 ST6GAL1 STAT1 STAT2 STAT3 STAT4 STAT5B STAT6 SYCP1 SYK SYT17 TAB1 TAL1 TANK TAP1 TAP2 TAPBP TARP TBK1 TBP TBX21 TCF7 TFE3 TFEB TFRC TGFB1 TGFB2 THBD THBS1 THY1 TICAM1 TICAM2 TIGIT TIRAP TLK2 TLR1 TLR10 TLR2 TLR3 TLR4 TLR5 TLR6 TLR7 TLR8 TLR9 TMEFF2 TMUB2 TNF TNFAIP3 TNFRSF10B TNFRSF10C TNFRSF11A TNFRSF11B TNFRSF12A TNFRSF13B TNFRSF13C TNFRSF14 TNFRSF17 TNFRSF18 TNFRSF1A TNFRSF1B TNFRSF4 TNFRSF8 TNFRSF9 TNFSF10 TNFSF11 TNFSF12 TNFSF13 TNFSF13B TNFSF14 TNFSF15 TNFSF18 TNFSF4 TNFSF8 TOLLIP TP53 TPSAB1 TPTE TRAF2 TRAF3 TRAF6 TREM1 TREM2 TRIM39 TTK TUBB TXK TXNIP TYK2 UBC ULBP2 USP39 USP9Y VCAM1 VEGFA VEGFC XCL2 XCR1 YTHDF2 ZAP70 ZC3H14 ZKSCAN5 ZNF143 ZNF205 ZNF346
